Paper: PMC4331029
Source: Rummagene, which extracts columns of genes from supplementary tables. Genes are given as human symbols even where the study used another organism, and not in the table's order.

Column: v1.xml-Table_1-Unnamed_2
Genes (51): COX5B, FABP3, S100A9, H4C1, MYL6, H2BC1, UBA52, MIF, HBB, PFN1, IGLL5, PPIA, H3-4, H2AC4, PRDX5, ATP5F1D, APOA2, COX5A, GLRX, FABP7, TMSB4X, S100A10, HSPE1, HBA1, H2AC1, PSAP, CFL1, SOD1, RIDA, S100A11, PARK7, FABP1, H2AC7, MTPN, HBG1, TXN, CYB5A, LGALS1, ATP6V1G1, S100A8, TMSB10, FTL, ATP5MG, HBD, ATP5PD, H2BC3, DEFA1, DDTL, TTR, LYZ, COX6B1
